Source: Rummagene, which extracts columns of genes from supplementary tables. Genes are given as human symbols even where the study used another organism, and not in the table's order.

Genes (76): AGR2, ARF3, IPO7, PCNA, APEH, SERPINF1, AKR1C2, HSP90AB1, MAPRE1, MCM3, GSTO1, RPS18, PGLS, COX6B1, IQGAP1, UGT1A10, DCXR, DCN, RSL1D1, PGRMC1, FLNB, GPNMB, NAXE, TGOLN2, PGAM1, RNASET2, S100P, RPS9, TFG, ERO1A, PGD, S100A8, UQCRB, RAB7A, TFRC, KCTD12, RALY, CTSC, KHDRBS1, DHX15, MSN, ANXA6, FABP5, PHGDH, RPN2, HPGD, PDCD6IP, ANXA10, ANXA5, WDR1, NUMA1, USO1, STT3B, SNRNP200, SNCG, ANXA1, PRDX3, GSTM3, LAP3, NASP, CA2, ACOX1, GMPS, PPP1R14B, S100A9, RAB10, TYMP, LAD1, P4HB, TUBA1B, LRRC59, S100A4, FTL, IDH2, DNM2, G6PD
Column: pone.0137048.s008.xlsx-LFQ_p_0_05-Gene_Symbol
Caption: resources i.e. Human Protein Atlas (HPA) [30], ProteomicsDB [31], and gene expression database [32] (**S6 Table**)  Evaluation of reliability and relevance of identified changes in the iTRAQ and LFQ approach.The biological reliability of protein identifications was evaluated based on the data collected in proteomic (Human Protein Atlas [30], ProteomicsDB [31]) and gene expression (Bgee Database [32]) databases. Additionally, credibility of the detected changes was assessed through the comparison of mRNA expression in non-muscle invasive (pTa) vs. muscle invasive BC (pTa) [33], BCa cancer vs. normal tissue [35] and high grade vs. low grade BCa cancer [36]. (-) This protein-coding gene was not found as differentially expressed in presented studies. (‡) Proteins characterized by the similar expression trend with the transcriptomic study.(XLSX)  Click here for additional data file

Genes (45): PRKAR1A, AGR2, EIF2S3, GALE, ADIRF, PAFAH1B2, AGL, H1-2, GCLC, ITGB4, GSTP1, CYB5R1, ABCE1, IGFBP3, G6PD, SYNCRIP, UQCRC2, LRPAP1, MTREX, FLNB, GSTM3, NUMA1, HPGD, PPFIBP2, MCM2, GNG12, ANXA5, DDX18, PGD, ETHE1, HP1BP3, LYPLA1, HIBCH, IDH2, TYMP, IST1, CPNE3, LSM3, RALY, MCM6, PGLS, GALK1, RUVBL2, ARPC3, CNP
Column: pone.0137048.s008.xlsx-iTRAQ_fractionation_p_0_05-Gene_Symbol

Genes (1318): SLC2A1, TOP2B, NSUN2, CTSH, ERO1A, FGB, IFI16, PABPC1, SUPT16H, ERP44, NIBAN2, OGN, NUMA1, TCP1, BLMH, ZYX, GYG1, GNPDA1, ANXA10, CLTA, PFKL, CAT, GAR1, COL1A2, ACTR3, EPHX1, ARMC5, FARSB, PSME1, S100A11, ARPC2, TRIM29, CAPNS1, XRCC5, ACOX1, HACD3, H2BC11, JUP, ACTBL2, PADI3, RPS28, TRA2A, PICALM, EGFR, PSMB5, MDH2, DSG2, DLST, COPB1, YBX1, GSTM4, MLEC, ARCN1, VASP, SEC61B, SF1, HSPA1A, RPL19, NONO, TSTD1, NARS1, MYOF, CLPTM1, SEC24C, EIF3E, C1QB, CLIC1, TSN, EFHD2, SAFB, NDRG1, ATP2A2, SNRNP70, SARNP, SNRPD1, DDT, GNAI3, HSP90AB1, NDUFS3, HNRNPDL, CD47, PIP5KL1, AIMP2, EDF1, CRYZ, S100A8, SMARCC2, TACSTD2, FBN1, DCXR, PSMC6, ARHGDIA, SNRPB, MCM5, KHSRP, C4A, LAP3, NOP58, BGN, PGRMC1, HSPE1, IMMT, PGD, ACTC1, GNB1, RAB8A, SSH3, PDCD4, FAM184A, RBMXL1, RAC3, F13A1, RAB7A, PEBP1, IMPDH2, C9, SET, ACTN4, FLNA, RCC2, TOLLIP, VDAC3, CD2AP, CALR, CYB5R3, LMAN2, KPNB1, SEPTIN9, UFC1, STK24, PRKDC, HMGCS2, HSD17B4, TXNDC17, LETM1, TAGLN2, SCCPDH, GSPT1, COX6B1, PSMD11, CAP1, SRP9, SF3B2, SPTBN1, RPL7A, SRSF7, KARS1, PCYOX1, LRBA, CCT4, ARL6IP1, DYNC1I2, UFM1, CLIC4, ADK, ORM2, EIF3D, DCTPP1, BID, RNASE2, H3-3A, VIM, USP14, PRKACA, MGST1, TUBB4B, NDUFB4, LRPPRC, RAB5B, HSPA5, GPI, ERMP1, RPL8, SERPINB5, GMPS, SRRT, GCN1, RAC1, CYCS, H1-0, ACTR2, STXBP3, RPL21, TWF1, PGAM1, S100A14, SAR1B, GPD1L, PSMA5, SERPINF1, COX4I1, CCT6A, PXDN, SND1, UBA2, POR, VCP, STT3B, MTDH, NUTF2, NACA, EHD4, NANS, MPO, MESD, VCL, RPL23, HNRNPUL1, CPSF6, TXNDC5, SERBP1, YWHAG, PRPF19, LUC7L, PKM, PEX19, MOGS, YWHAH, PRMT1, FIS1, EIF4E, ECH1, NASP, HK1, COL6A3, SERPINB1, SUB1, EMD, HSPH1, EIF4A2, HPX, ESCO2, PSMB4, EIF2S3, EIF2S2, TMEM97, KCTD12, LYPLA2, LRRFIP1, FDPS, OSTC, ATP5MF, H1-2, HSD17B10, SF3B1, ARMCX4, IGLL5, TUFM, APEH, SFPQ, PAICS, HNRNPA3, PPA1, EHD2, RAP2A, DDX19A, FKBP4, CS, GDI2, UGT1A10, ILF2, NDRG2, SCP2, DPT, S100A4, UBE2D3, MCM2, CTSB, PABPC4, HADHA, RPL28, VPS35, EEF1D, ATP5F1E, EIF1B, RAB25, PAFAH1B3, PDLIM1, ARL8A, CHTOP, UROD, TLN1, CAV1, RCN1, PPP1R14B, NDUFA5, COX7A2, PMVK, PSMB3, C3, PGM2, PPP1CB, EEF1E1, TPM1, HINT1, GLRX3, ARL1, TUBA4A, RAB3D, UGDH, SNRNP200, FKBP2, HNRNPU, DDX21, MARCKS, GALE, FXR1, CUTA, RPLP1, MATR3, COTL1, CAD, SORD, RTN3, SLC25A5, BCAM, THUMPD1, TNRC6C, EIF4G1, PLS3, CKAP4, AIMP1, PYCARD, PSMA3, FH, PGRMC2, EIF2AK2, L1CAM, SNRPE, MYBBP1A, API5, HSPA4, HSPA9, SERPINH1, DECR1, TFAM, GPX1, GGT5, DHX9, MYH10, CHORDC1, ATP5MK, SEPTIN11, GSTP1, CAPZA2, RPN1, PRPS2, PRDX2, DCN, PPP3CC, IL1RN, ATP6V0D1, CAST, EFTUD2, HBG2, UBA52, PFKP, PPL, CTTN, LMNB2, JMJD7, PCBP1, CLC, UBE2I, PRPF8, PON2, MTPN, SF3A1, SEC22B, CASP3, RPL13, FBL, MYH14, GPX4, POSTN, FBP2, PHGDH, BAX, PPIB, CORO1A, HDLBP, SRSF6, OSTF1, FGA, ITGB1, APMAP, PDS5A, HNRNPUL2, TGFBI, AKR1C4, LSP1, YWHAQ, DLD, CAPG, AHSA1, SUCLG1, SSR4, RPL29, TXNDC12, ATP6V1G1, THY1, STOML2, TPP1, PRG2, TRA2B, RPS6, TWF2, PDXK, GSTM2, RBBP4, CRIP2, RALA, PRKCSH, TJP2, HNRNPD, ANXA5, PGLS, MAVS, RPL34, ASPH, ITGA3, BROX, MBOAT7, VAPA, LAMB2, RPL27A, ENO1, PLEC, RAN, SF3B3, EMILIN1, H4C1, DNPH1, RBM15, GCA, ACO2, MYH9, SNRPF, LAMP1, C1QC, NIPSNAP1, TST, CTNNBL1, LTF, MCTS1, FUBP1, EIF4A1, CTSC, VAT1, UQCRC1, APOA1, RRBP1, RPS7, CAPZA1, CD74, CFB, VAMP8, CAB39, UBE2L3, COL6A2, CD9, IVL, RAB2A, BBS9, NEDD8, SH3BGRL3, C1QBP, NHERF1, RHOC, DRG1, CBR1, IDH3A, ERP29, SH3BGRL, CTNNA2, EWSR1, YWHAZ, RPS15, SEC11A, BZW2, CAPZB, ALDOA, PRELP, CHCHD3, CALML3, CIRBP, SRSF1, RPL11, MDH1, HSD17B12, FGG, VDAC1, RPL12, SNCG, MYO1C, NDUFV2, DNAJA1, OGDH, H2BC12, PAFAH1B2, PTMS, RPLP2, CAPS, SEC23B, H1-5, KHDRBS1, EIF5, TPM4, TAF15, XPO1, PRKAR2A, LYPLA1, RPL35A, ARF6, SEC13, LGMN, REEP5, TRIM25, CALD1, CDH1, PARP1, GFPT1, NAXE, CCT5, UBTF, NAP1L4, TNPO1, AHNAK, MAOA, AKR1B1, RPL9, TOP1, RUVBL1, DDX39B, UQCRFS1, RSL1D1, SMARCD2, F2, CCT8, FKBP1A, PSMD13, NSF, SCAMP2, DSTN, TYMP, SLC25A24, PPA2, MYH11, COL14A1, CCT7, ACAA2, IDH1, RPL18, ERLIN2, GSTK1, TSLIG3B, AP2M1, HPRT1, HNRNPC, FBLN1, HLA-A, LSM8, ANXA4, SPINT1, DPY30, TMEM205, PREP, UGP2, H3C15, TMED7, XRCC6, AP1B1, HADH, HSPB1, ANXA1, PYGB, PDLIM5, COL6A1, APPL1, MYL12A, DDX3X, G6PD, LAMA4, POLR2H, SNRNP40, DARS1, TKT, ORM1, EIF4H, EIF4A3, EEF1B2, SEPTIN7, ACTN1, MIX23, RNASET2, UBE2V1, TOMM22, PSME3, NCSTN, ATIC, LONP1, SDHB, HSP90AA1, TMOD3, DAZAP1, RPS20, RAP1B, COL1A1, ETHE1, TF, AZGP1, DBI, FARSA, BLVRB, LTA4H, RPL10A, NAPA, FAM162A, STX7, RTN4, RPL23A, APEX1, APOA2, SERPIND1, PSMC3, AIFM1, CNBP, RPS4X, PPP2CB, LXN, TBCA, RANBP2, SEC31A, TMED10, TFG, STAT1, PSMB1, SF3A3, DBNL, RPS26, GLG1, CNPY2, TUBA1B, SERHL2, COASY, BANF1, UQCRB, CA1, LSM4, H1-10, CSRP1, BSG, COL4A1, PML, ALDH4A1, SNX3, PRDX3, DYNLRB2, MRPL12, RPL18A, PPP2R5C, ZC3H4, BUB3, ATP1A1, P4HB, RPS25, ALOX5, USO1, KPNA2, HLA-DRA, SSRP1, ETFB, H2AC21, PCBP3, HNRNPK, HNRNPA0, ATP5MG, UBE2N, NIT2, RPS3A, TPM2, FNTA, ITGA6, PA2G4, RPL31, SSR1, LAMC1, HP1BP3, RNPEP, EML4, ECHS1, TNFSF13B, ABI1, EVPL, S100A16, ITIH1, LCP1, GTF2I, CANX, SPCS3, TMT1A, SFN, VAMP3, CBX3, RHOA, ELAVL1, RBM39, RPS16, HDGFL2, TGOLN2, RPS2, DEK, RAB1A, GBP2, H2AC20, CLTB, F11R, NQO1, FLNB, CHMP4B, RBM8A, ARPC5, RTCB, TXN, ATP1B3, LPP, HNRNPH2, TKFC, GANAB, NID1, SH3GL1, TAX1BP3, ABHD14B, COL5A2, SLC25A1, NME1, DDOST, CAPN1, RPL10, ANXA7, AGBL1, FUS, FASN, RPS24, SCAMP3, DDX5, UBQLN2, SUMO2, PCNA, CAND1, UQCRC2, RAB5C, MAGOH, HNRNPAB, VPS4B, PGK1, ERH, SRSF2, DNM1L, VTN, RALY, DDX17, ATP5F1A, MIF, EIF3B, HBD, HP, RARS1, PAFAH1B1, RAB14, ATP5F1B, RPL4, FLOT2, ARHGDIB, RNH1, CYC1, CCT3, RPL6, LDHA, UBAP2L, RAB5A, GPNMB, GM2A, CDC37, RPS14, TUBA1A, SNRPA1, PEA15, NNT, TNFAIP2, ACTL6A, ACTR1A, LDHB, PSMA7, ATP5PF, PDHA1, H2AZ1, DDRGK1, HSP90B1, ACTB, TFRC, BCAT2, SRI, S100P, RPL13A, G3BP2, APRT, AP3D1, GFUS, COXFA4, TOMM70, SRP14, AKR7A2, NPEPPS, NME2, ALYREF, YES1, ARHGAP1, RPS5, DYNC1LI2, HNRNPR, HBA1, CNN2, H3C1, TALDO1, AKR1C2, UNC45A, MARCKSL1, CAVIN1, NUCLEOLIN, RPL26, IVD, CCAR2, DPYSL2, WARS1, PSMD2, AGRN, LMAN1, SNU13, ANXA2, SLIRP, SOD1, PPP1R13L, COX5A, RAB21, NAGK, TPD52L2, PSMD14, RAB1B, PSMC2, AKR1A1, ADH5, SLC25A4, EIF3F, VCAN, ETFA, HSD17B11, GSS, ANXA6, EIF3C, COX6C, CAPRIN1, PTBP1, ISYNA1, NCKAP1, MANF, PPIA, CPA4, MYDGF, RUVBL2, RPS23, LRRC47, KLC1, RPS29, RPS8, UBA6, PSMA6, ALB, PDCD6IP, NDUFS1, UBE2K, SOD2, AK3, NT5C2, FSCN1, DHRS2, GSTM3, CTNNB1, HSPA8, GLTP, ARL6IP5, ASAH1, RPS13, NUDT5, GPD2, AKR1C3, RPS3, THBS1, ADIRF, FTL, GNG12, ATP5PD, RPS27A, HNRNPM, VDAC2, AP2A1, COPE, STOM, ATP5F1C, BCAS1, IDH2, PRDX6, TMX1, PYM1, RTRAF, A2M, ALDH9A1, ACLY, MSN, SLC4A1, TXNL1, CSE1L, PDIA6, PRDX4, SNX2, HYOU1, ST13, SQOR, CFH, PSME2, DYNC1H1, CLTC, TARS1, RPS21, TECR, IGFBP7, PNP, EIF3J, TOR1AIP1, MT-ATP8, STT3A, SKP1, HPGD, HSPD1, HNRNPF, HNRNPA1, CACYBP, PTK2, RBMX, SHMT2, YBX3, SDHA, CORO1B, LASP1, DPP3, USP5, PGM1, IQGAP1, ETF1, RPS18, RPN2, ALDOC, ANP32A, THEM6, DHX15, GSTM1, RPS27, U2AF2, ATP5PB, RPL24, PPIH, FTH1, OLA1, SERPINA1, HEXA, EIF3A, FN1, ARPC5L, RPL32, EPPK1, ACP1, SF3B6, BPNT1, PSMC4, STMN1, RPL3, EIF6, GRHPR, RPS19, SERPINA3, TINAGL1, GNAI2, RPS9, CAPN2, HMGB1, CD59, BTK, CD44, AKR1C1, MOB1B, MACROH2A1, PRXL2A, KPNA4, PCBP2, ADAM10, RANBP1, LAD1, COPA, MAT2A, MYL9, TNC, MT-CO2, RAC2, MAL2, CTSD, DIABLO, ESYT1, PPP2R1A, NCCRP1, HMGB3, SSB, PSMD1, CMPK1, DCTN1, SCARB2, GC, HNRNPH1, CTSE, RPS10, RPL39, RPL14, STRAP, RPL15, TPI1, HBB, PPP2R2A, GSN, FLOT1, CFL1, TTR, MAPK1, MGST2, PSMC1, DDX1, LUC7L2, APOE, RPS17, CYRIB, DNAJB1, HNRNPH3, CCNK, APCS, VPS26A, LGALS3BP, UCHL3, SLC3A2, NDUFAB1, ELOVL1, STIP1, NUDT21, PFN1, NUDC, GGCT, ADSL, ABCF1, PSAP, ACADVL, RPL36, KIF5B, ARL8B, PHB1, HMGA1, SDC1, NOP56, S100A6, EPRS1, TM9SF3, TMEM43, HEBP2, PFDN2, DNM2, HLA-C, EIF2S1, IPO5, SEC61A1, NUCB1, RPL36A, COL4A2, RPS11, RPL35, ARF4, CYB5R1, RAB10, SLC25A11, ANP32B, CSTB, ATP5F1D, TPM3, SYPL1, GART, RPL5, MDK, SERPINC1, SAR1A, LSM2, NDUFS8, MPDU1, PDCD6, TMED5, HNMT, AGR2, PSMB2, TIMM50, PSCA, TARDBP, ARPC1B, SLC75A1, RPS12, PSMD12, AP1G1, S100A13, MYL6, NDUFB10, ANXA8, UGGT1, SNRPD2, FAHD1, ARPC4, SRSF4, EEF1A1, CP, NAP1L1, EEF2, PRPF40A, EIF3M, APOC3, CYB5B, G3BP1, AK2, RPL17, TMED9, ARF5, SSR3, HDGF, COPB2, APOH, CHD4, RPLP0, EEF1G, LMNA, FABP5, RBM3, UFL1, BCAP31, PTGES3, CALM1, EIF3L, LRRC59, GLUD1, PIK3CA, PSMC5, MTHFD1, PSMD3, PFDN5, UBA1, MCM3, GOLPH3L, PSMA2, GLOD4, IPO7, PDIA4, RACK1, ABHD12B, BRI3BP, GOT2, GLO1, ACY1, TMPO, CPNE3, SGPL1, ITIH2, BASP1, SAMHD1, RPL38, VARS1, MPST, PABPN1, RPL27, DDX6, ELOC, GAPDH, LAMP2, CALU, MAPRE1, SLC25A6, TUBB, PSMB6, CLU, HMGB2, PHB2, COPG1, BZW1, EZR, PRKAR1A, DYNLL2, FAU, RAD23B, SPTB, EIF3K, PLIN3, SYNCRIP, FUCA1, PDIA3, SSBP1, ECI1, EEA1, TGM2, ITIH4, DDX18, PSMA4, CTNNA1, BKGD, FBP1, DDX3Y, SPTAN1, CYB5A, GNB2, PFN2, PARK7, CA2, DSP, SLC25A13, TIAL1, TAGLN, COL18A1, AARS1, RAB11B, CYFIP1, GSR, PCMT1, IARS1, ANP32E, AHSG, HNRNPL, S100A2, TRIM28, EIF5A, PSMA1, RPS15A, COMT, HSPG2, S100A10, SFXN1, CPNE1, DDB1, SERPING1, HIBCH, CTNND1, MAP4, ARPC3, RDX, COQ6, CKMT1A, CDC42, NID2, TPT1, COL12A1, SNX1, YWHAB, SNRPD3, GGH, NSFL1C, HRG, CCT2, LUM, RPL7, LGALS1, CNDP2, ATP5PO, RPSA, SLC25A3, TMED4, EPX, PPP1CA, OTUB1, PYGL, RPL22, ABCE1, GSTO1, NPM1, ANXA11, NAMPT, HADHB, A1BG, HEXB, LGALS3, PRDX1, MVP, ATP6V1A, RPL30, FKBP3, LMNB1, CNP, CNN1, ACTA2, AHCY, WDR1, S100A9, PRDX5, ILF3, YWHAE, ARF3, MT-ATP6, KTN1, HNRNPA2B1, SUCLG2, U2AF1, DAD1
Column: pone.0137048.s006.xlsx-PeptideList_LFQ-Symbol
Caption: of identified peptides and proteins per technique (including also single-peptide identifications) are presented in **S4 Table**  List of identified peptides and proteins in both iTRAQ experiments and LFQ.Quantification values and expression trends as being obtained by using the label-free and iTRAQ approach are presented. In addition, in the case of the quantification of the results obtained after fractionation of iTRAQ sample, the ratios calculated based on the two protocols i.e. a) averaging of the peptide intensities belonging to protein, which was initially applied as well as b) alternative approach based on the calculation of protein ratios as an average of the peptide ratios.(XLSX)  Click here for additional data file

Genes (1317): NT5C2, SF3B3, U2AF2, G6PD, LMAN1, HBB, FKBP4, EIF3E, APCS, DNPH1, WARS1, ADH5, F13A1, CHMP4B, PRDX4, SUMO2, MOGS, TOR1AIP1, SNRPB, HNRNPAB, TFAM, SPINT1, DRG1, ATP5F1C, DARS1, ACO2, DCTN1, PRPS2, MVP, PPP2R5C, SLC25A6, UFL1, C1QC, PSME1, RPS16, FXR1, ESCO2, DDX5, CFH, EIF1B, CALD1, CDH1, RPSA, LXN, MTDH, SF3B1, NEDD8, RPL39, CHD4, RANBP1, PGM2, PSMD12, SERPIND1, APMAP, RPL10A, ARF3, PFKP, CANX, SNRPD2, CAPN2, MPDU1, S100A14, SH3BGRL, MCM2, FARSB, AP2A1, RPS3, ANXA1, KIF5B, GOT2, S100A13, PLEC, RAC1, A2M, MYDGF, LSP1, ARF6, RNPEP, MAP4, HSPH1, OSTC, USP14, RNASE2, RAB25, SDC1, GSTM1, IL1RN, TPM2, PFDN2, CA1, TRIM25, LUM, SLC25A5, AKR1C3, ORM1, TUBA1A, ARMCX4, RBMXL1, CYB5R3, COL6A2, PIP5KL1, TNFAIP2, UFM1, IDH1, HDLBP, DEK, APOH, CD74, FAM162A, TMED4, RPL6, S100A10, BROX, RANBP2, LTF, CD2AP, COPB2, H1-10, PDIA4, FLNB, GGCT, EEF1A1, DPY30, TXNL1, CPSF6, HSP90AB1, TAGLN2, TALDO1, RALY, RPL9, NNT, PGRMC1, HSPA1A, SKP1, CRIP2, CTSB, STK24, CLIC1, RPS4X, H2AZ1, EIF5, RAP1B, IQGAP1, ITGB1, COL6A1, YWHAB, GBP2, PARK7, TMED9, KHSRP, RPLP0, PSMA5, CORO1A, ANXA4, TMX1, RPL30, RPS29, YWHAH, HMGB2, GRHPR, AHSA1, UFC1, DDOST, GAR1, SSR4, BUB3, PPP1R13L, ALDOC, YWHAE, HBG2, RPS3A, TNPO1, PRDX5, KTN1, EPHX1, MTPN, RPS21, LCP1, BSG, YES1, FAHD1, ANP32E, TBCA, TMOD3, UBA1, DDX6, BLMH, RBM8A, RAN, PSMA4, IPO5, PICALM, H1-5, NME2, MANF, RPS27, HSPE1, THBS1, ARPC3, PSMC3, ADSL, CHTOP, GPD1L, RPS18, UBE2N, TECR, FAM184A, ANXA2, PSMD3, RHOA, AARS1, VTN, COL14A1, UQCRB, TXNDC12, ANXA8, SFPQ, BRI3BP, CIRBP, SQOR, ATP5MK, MESD, SERHL2, TPP1, MT-ATP6, SNRPE, CCT3, NSUN2, ALDH9A1, ADK, GNB1, RACK1, HSP90AA1, ACTA2, SRSF6, RTCB, CAVIN1, ANXA5, GSTK1, ACTR2, LONP1, ATP1B3, RPS14, ARCN1, FABP5, CTNNA2, NDRG1, TRA2B, RBM15, GSR, CTTN, GPX1, TAX1BP3, TWF1, CHORDC1, NUDT5, RPS25, RUVBL2, ARL6IP5, TMT1A, ARF4, EEF1G, SEPTIN11, TRIM28, ERP44, CAPNS1, VPS4B, DYNC1LI2, CFB, CTSE, PPA2, MT-ATP8, HADH, MAL2, EEF1D, FH, ISYNA1, CD59, APRT, GLOD4, MPO, DCN, GSS, OGDH, LRRC47, ACTN1, NIBAN2, GC, CTNNBL1, CPA4, PPA1, SLC25A11, RPL21, RPS9, PGD, ETF1, SERPINA1, UBA2, EIF4A3, RPS23, GNB2, UBAP2L, ELAVL1, NAXE, TACSTD2, RPS15A, MYH14, MT-CO2, LMNA, PYGL, TFRC, ECHS1, RPS17, BCAS1, ITIH1, PA2G4, PON2, AHSG, ATP5F1A, HSD17B12, PMVK, RDX, CKAP4, RAC2, PHGDH, GPX4, HSPA4, SLC2A1, NONO, VCAN, SEC61A1, COL4A2, LDHB, MIX23, S100A9, HBD, HNRNPL, RPL34, U2AF1, GSTM3, SNRNP70, CORO1B, C4A, DPT, PDLIM5, DLD, RPL35A, XRCC6, LRBA, GAPDH, GLG1, RAB2A, TSTD1, ATP2A2, UROD, HNMT, VDAC1, EPPK1, FTL, YWHAG, PPIH, TPM4, ARF5, ATP5MF, HNRNPA1, NDUFB4, EIF2AK2, TAF15, HSPB1, RPS15, CNPY2, HNRNPK, NAGK, ACTN4, ARPC4, CBX3, ATP1A1, CNN1, ALB, HPRT1, H1-2, DAZAP1, RUVBL1, GCA, PARP1, RAB1B, PAFAH1B2, LRRFIP1, SNX1, DECR1, TYMP, NDUFS8, NDUFS1, RAB5A, MAOA, CNBP, G3BP1, H3C1, CCAR2, CD44, SPTB, FUBP1, XPO1, PSMC5, CLTB, SERPINC1, GDI2, ATP6V1A, HNRNPUL2, COPE, ECI1, RAB8A, FNTA, COPB1, NDUFV2, PRMT1, PYGB, HEBP2, RNASET2, NACA, RPS6, RPL22, DDB1, EML4, CCT5, S100A6, RPL12, HNRNPH2, LAMA4, IPO7, TIAL1, ASPH, IGLL5, RAB1A, HK1, VAPA, UBE2I, PSMB5, PRDX1, CNN2, KCTD12, PEBP1, RRBP1, EZR, CAPS, STXBP3, SF3A3, SLIRP, CLIC4, SEC13, SORD, DNM2, VDAC2, GTF2I, SFXN1, KLC1, SH3GL1, MCM5, AP1B1, GPD2, CS, ITIH2, COX4I1, GGH, ABCF1, NUDC, LETM1, RPS26, PTK2, ACOX1, TMED5, MRPL12, GLUD1, NIPSNAP1, PRPF19, AKR1A1, C1QB, GALE, ESYT1, SPCS3, FTH1, LUC7L2, SOD2, UQCRC2, RAD23B, ETFB, MAPK1, SSR1, SEC22B, ZC3H4, COX7A2, TWF2, MTHFD1, EIF2S3, PCNA, MYH10, HSP90B1, ALDOA, RPS8, F2, HLA-C, EIF3M, GSTM4, CTSC, MYBBP1A, FKBP3, EEF1E1, HMGB1, FDPS, STT3A, ERMP1, TARS1, SEC61B, PSMD11, FBLN1, HMGB3, UBE2K, PPP1CA, PCBP1, SGPL1, PRKCSH, STIP1, CMPK1, EIF4H, ATP5F1D, EFTUD2, RTN4, DCXR, CYB5A, PPP2R1A, CAPZB, SSR3, H2BC12, RPL28, SSRP1, RSL1D1, EIF5A, ANXA11, FN1, UQCRFS1, WDR1, VIM, GSTM2, ACTL6A, TM9SF3, RPL7, CYFIP1, CTNNA1, MLEC, SNRPD3, TPD52L2, USO1, CYCS, MPST, TPT1, JUP, NQO1, SLC25A3, TJP2, BKGD, ARPC2, PAFAH1B1, LAD1, YBX1, COPA, C9, ILF3, RPL15, ANXA10, PLS3, SSBP1, PCBP2, EDF1, HIBCH, COPG1, RBBP4, PAFAH1B3, MGST1, CCT2, EIF3C, HADHB, SMARCD2, CLPTM1, RAB10, SOD1, RAB7A, MDH1, REEP5, HSD17B11, TOP1, SNX3, H1-0, RAB11B, ADIRF, ETFA, RPS7, FUS, SRSF2, COL5A2, PEA15, PSMC1, H4C1, HNRNPH3, PLIN3, NID2, GANAB, BGN, CDC42, EPRS1, FBP1, VAMP3, CAND1, PDCD6, POLR2H, EIF3B, MYL12A, S100A8, RPL36A, SPTAN1, COX5A, LPP, CHCHD3, EVPL, ACADVL, APOC3, PDS5A, EIF4G1, CYB5B, PABPC1, THEM6, DNAJA1, HEXA, NDUFAB1, SERPINF1, ILF2, CAV1, TXN, SERPINB1, PSAP, LUC7L, ERLIN2, NOP56, PTBP1, DSTN, LRPPRC, KPNA2, H2BC11, EMILIN1, AIMP1, PCBP3, MDH2, EIF3D, SUCLG1, DPYSL2, PRDX2, AGRN, PPP1CB, CAPZA2, COL12A1, FARSA, MDK, EEA1, ATIC, OTUB1, ACP1, GFUS, GLO1, UBE2V1, H2AC20, ALOX5, CUTA, DAD1, H3-3A, ABHD14B, PRXL2A, ACAA2, PPP2R2A, RBMX, HMGA1, ATP5PB, RPS2, DSG2, GSN, DYNC1I2, GNAI2, ITGA6, CLTA, COX6B1, TARDBP, FBP2, ITGA3, SRSF4, CSTB, PSMA6, RBM39, RPL7A, PGRMC2, MYOF, BCAT2, CLC, COASY, EEF1B2, L1CAM, SUCLG2, BZW2, FKBP2, SF3B6, CNDP2, PRPF40A, HDGF, DYNLRB2, GGT5, CNP, SMARCC2, CYB5R1, CBR1, PRDX6, SFN, PGAM1, ARL6IP1, LSM4, LYPLA2, EIF3A, SF3B2, LASP1, PSME2, F11R, MARCKSL1, AK2, TOMM70, CASP3, HINT1, PSMA2, DYNLL2, CAD, ASAH1, TNRC6C, NUCB1, BAX, COX6C, AP2M1, EFHD2, ATP5MG, APEX1, SEPTIN9, HNRNPU, MARCKS, PXDN, TF, ECH1, CTSH, XRCC5, SNRPF, STX7, LSM2, RPS12, IFI16, TGOLN2, PPP2CB, SRSF7, MYH9, LMAN2, SERBP1, ELOVL1, ZYX, RPN1, CCT7, PDIA3, PSMB3, GSTO1, DDX18, CSRP1, ALDH4A1, NCCRP1, ERP29, RPN2, UBQLN2, VCP, EIF2S1, RPL13, AKR7A2, HSPD1, ATP5PF, RPL17, API5, PRKACA, LAMP2, EIF3J, RAB21, CAST, SUB1, TOLLIP, FLNA, DDX19A, TSLIG3B, OLA1, SDHA, ARPC5L, SLC3A2, ACY1, CALU, SAR1A, LAP3, MIF, ALYREF, UBA6, MGST2, COMT, HMGCS2, IDH2, YWHAZ, ADAM10, TOMM22, UBA52, PRKAR1A, PAICS, RPS20, SRI, CALML3, EIF3F, ARPC1B, AIFM1, EIF3K, PYM1, TPI1, COQ6, HADHA, PCMT1, HNRNPH1, ANXA7, BID, SH3BGRL3, HNRNPF, OSTF1, TMED10, STRAP, FUCA1, NSF, NOP58, USP5, ACTR1A, RPS28, FGG, PRDX3, ACTC1, NPEPPS, ABI1, H3C15, SF3A1, HSPA9, MAGOH, CAPN1, IARS1, CAT, IDH3A, SCCPDH, IGFBP7, MACROH2A1, AKR1C4, SDHB, RPS13, PSME3, HBA1, UBE2L3, COL6A3, UGT1A10, ATP5PO, LYPLA1, COTL1, RPL10, TKT, SERPINH1, TPM1, BCAM, TRIM29, MAPRE1, NME1, IVL, DBI, FAU, ARHGDIB, CYRIB, OGN, PTMS, MOB1B, CRYZ, CACYBP, SNRPA1, RALA, GCN1, ARHGDIA, FBL, EEF2, VPS26A, SF1, RPL26, EPX, VCL, ANP32B, VARS1, CCT8, PPL, ARMC5, STAT1, APOA2, DNM1L, RPS19, NDUFA5, DPP3, TXNDC17, TMED7, YBX3, ITIH4, DDT, RTN3, RPS10, PRELP, TMEM43, SLC25A13, RARS1, MAT2A, HSPA8, NSFL1C, LSM8, MYH11, PFN2, NID1, HNRNPC, FKBP1A, NARS1, SNRPD1, TUBA4A, DNAJB1, NUCLEOLIN, PDXK, PSMD1, SAR1B, HSPG2, SYPL1, ELOC, TNFSF13B, VDAC3, H2AC21, RPS27A, HP, LGALS3, EIF4A1, EMD, AP3D1, CCT4, RAP2A, PFKL, UNC45A, RPL23, NPM1, THUMPD1, P4HB, SEC11A, HSD17B4, IMMT, CALR, POR, SSH3, PPP3CC, ATP5PD, VASP, SERPINA3, GOLPH3L, HDGFL2, SNRNP40, RPLP2, RAC3, RPL27, PSMC6, ACLY, PGM1, NUTF2, TKFC, TXNDC5, PKM, SAMHD1, PSMD14, ENO1, GART, A1BG, EIF3L, BCAP31, RPL18A, PTGES3, EGFR, PSMB1, RPL4, PSMC2, DLST, ARL1, SLC75A1, ACTB, DDX21, RPL32, PSMB2, ATP6V0D1, SNRNP200, SCARB2, AGBL1, POSTN, MAVS, STOML2, ABCE1, NAPA, GMPS, CTNND1, ACTR3, TUBA1B, RPL29, LGALS1, HNRNPR, ACTBL2, LMNB1, LAMP1, CTSD, SLC25A24, UGDH, S100A4, HACD3, TTR, NAMPT, RTRAF, PDIA6, COL18A1, AGR2, TFG, PDHA1, CAB39, ETHE1, FBN1, PNP, DCTPP1, NDUFB10, S100A16, RPL13A, PDLIM1, PHB1, UCHL3, ATP5F1B, TMEM97, NDUFS3, NDRG2, TGFBI, RPL36, CPNE1, SYNCRIP, TST, RAB3D, ANXA6, AHNAK, HNRNPA3, AIMP2, FIS1, SRP9, RPS11, MATR3, BLVRB, DHRS2, RAB14, SCAMP3, PFN1, ANP32A, HNRNPDL, DDX17, SNCG, MCM3, SNX2, ERO1A, PML, ATP6V1G1, COL1A1, PSMB6, TAGLN, EIF4E, C3, KARS1, SND1, LGMN, TUBB4B, BANF1, DDX1, FLOT2, CA2, SEC31A, HPX, PSMA3, PRPF8, CALM1, RCC2, CAP1, SERPINB5, EIF2S2, SNU13, RAB5B, AHCY, SERPING1, SEPTIN7, EHD2, CTNNB1, APOE, HRG, COXFA4, AKR1C2, MCTS1, PDCD4, CAPG, S100A11, NASP, APEH, TMPO, CYC1, GSTP1, ARL8A, PREP, DBNL, TUBB, RAB5C, PGLS, PPIB, RCN1, BBS9, PSMC4, RBM3, RPS24, TRA2A, JMJD7, RPL8, GFPT1, LAMB2, LDHA, CPNE3, TMEM205, SARNP, THY1, PIK3CA, UGGT1, BTK, SET, PABPN1, RPL35, HLA-A, RPL27A, PSMB4, SLC25A4, HP1BP3, HYOU1, STT3B, NHERF1, RPL3, TSN, LRRC59, MSN, DHX15, VAT1, TIMM50, TGM2, CLU, BPNT1, RPL31, IVD, RPL23A, HNRNPUL1, FGA, PSMD2, PPIA, SPTBN1, AKR1C1, CP, ABHD12B, AKR1B1, DYNC1H1, MYO1C, CD9, ARPC5, VAMP8, RPL11, GYG1, NUMA1, TCP1, PFDN5, MYL9, CAPRIN1, GNG12, MYL6, FLOT1, PABPC4, SRRT, PSMA7, RPL24, HSD17B10, PSMA1, GPNMB, NAP1L1, ARL8B, ARHGAP1, UQCRC1, NIT2, HPGD, IMPDH2, CLTC, PRKDC, RPL18, GNAI3, AP1G1, SLC25A1, EIF6, DDRGK1, SSB, UBTF, SCAMP2, GSPT1, BZW1, GM2A, CSE1L, COL1A2, RPL14, TUFM, HNRNPM, SUPT16H, ST13, SEC24C, SLC4A1, HSPA5, CCT6A, PSMD13, PRKAR2A, AK3, YWHAQ, PADI3, KPNA4, TLN1, FGB, RPS5, NAP1L4, PEX19, C1QBP, STOM, TINAGL1, RPL5, ORM2, PYCARD, UGP2, LMNB2, RNH1, RPLP1, SEC23B, DDX39B, NCKAP1, UBE2D3, HNRNPA2B1, PRG2, PDCD6IP, KPNB1, S100P, SCP2, HNRNPA0, TPM3, GLTP, FSCN1, GNPDA1, PPP1R14B, S100A2, FASN, LAMC1, EWSR1, BASP1, CFL1, SHMT2, COL4A1, LTA4H, PGK1, RPL19, DIABLO, PSCA, TOP2B, VPS35, APOA1, CDC37, ATP5F1E, DHX9, DSP, HNRNPD, NANS, CAPZA1, CD47, SAFB, DDX3X, APPL1, ERH, LGALS3BP, G3BP2, EHD4, CKMT1A, EIF4A2, HEXB, TNC, SRSF1, RHOC, CCNK, KHDRBS1, GPI, NCSTN, SRP14, RPL38, PHB2, STMN1, AZGP1, NUDT21, PCYOX1, MBOAT7, GLRX3, HLA-DRA
Column: pone.0137048.s006.xlsx-ProteinList_LFQ-Symbol

Paper: PMC4557910 (part 1 of 2)
